Paper: PMC5701248
Source: Rummagene, which extracts columns of genes from supplementary tables. Genes are given as human symbols even where the study used another organism, and not in the table's order.

Column: 41467_2017_1877_MOESM10_ESM.xlsx-Peri_et_al_Suppl_Data_8-Unnamed_7
Caption: 2-year recurrence-free survival (RFS) probability of 77.5% (95% CI 50.1–91%) vs. 44.7% (95% CI 29.6–5**8**)  Supplementary Data 8
Genes (467): CIBAR2, DHRS7C, HGFAC, TEX29, IQSEC1, SPOCK2, MGAT5B, DCTPP1, SOX8, FLNC, SUN3, PEAK3, SLC24A4, RAPGEF4, ZMYND15, ZFPM1, FOXF2, EIF4E3, DCBLD1, CACNA1G, ANKRD52, SORBS2, LMTK1, CHRM4, DLEC1, MUC21, USP3, GIMAP6, TAF4, ITGAE, MROH2B, IFT140, KCNK5, HSF4, SACS, HS3ST6, ROPN1L, NRG2, NCKAP1L, TSPYL5, OR6B3, ICAM4, COL14A1, KIF19, TTC39A, SMOC2, TFAP2B, STAU2, SLC44A4, MC2R, ARHGEF25, EVX1, KCP, SLC38A4, TEX14, TMEM108, OAF, RGL3, JAK3, CERS2, TIMP2, NXPH4, TAFA5, FKBP4, KBTBD11, C2CD4B, RORA, ORMDL3, KDELR3, CLSTN2, CD248, ITGB7, ADGRB1, FADS6, SNX32, APOLD1, LMF1, RBPMS, GIMAP7, M1AP, DEFB136, PARP15, PDE4DIP, TLL1, IL32, SERPINA5, FLI1, MGP, GMFG, ALLC, TRIM54, MYO15B, TRIM15, TBL2, MED12L, MACROD1, GIMAP8, TDRP, FAM43A, DENND1C, RBM24, CALB2, MAP1B, LDLRAD4, SORBS1, SYNE1, PROM1, SLC38A11, PLAC9, VWA5B2, LRRN2, RYR1, KIAA1614, SLC26A4, ARHGAP44, EOMES, ABCB5, EGFLAM, METRNL, APBA2, EMX1, NR2F2, PPM1L, CATSPER1, TNN, DKK3, ATP8B4, TSPAN4, ESRRB, WNT10B, ERICH3, KIF26B, MOCS1, ATP2B2, CCDC8, UNC79, MSRA, SEMA5B, LCN6, MACF1, LRFN5, ATP2C2, GYPC, PFKFB2, PCMT1, SIX3, ZNF831, THBS2, SKOR1, NES, PKHD1L1, MT1M, PLA1A, TMEM176B, ADCY4, TDRD6, CFAP74, CDH15, TRPM8, TACC1, IRAG1, KCNH7, PRELID3A, PEBP4, EPCIP, HOXD4, SPATA32, TMEM71, TRABD, LIMS2, GAMT, SCML4, IGSF11, DCAF5, PRAC2, SYTL2, MYLK4, AK9, MOGAT3, PPT2, NXPE3, GULP1, CHN2, MED21, S1PR4, CHST11, SYDE1, TRIP10, ADAP2, SIRPB1, UCP1, SLA2, ZFR2, PRRT1, HOXA10, LRRFIP1, CPLX1, MORN1, CFAP52, GFAP, GABRD, KCNS1, SDK1, IL17RE, DLL4, FYB1, SYNGR3, ANGPT1, CXCL17, PON3, MFSD2B, P2RX1, F2RL3, SLIT1, RFX8, SLC60A1, SMCO4, FPGS, CRYAB, SYTL3, LIX1L, KIF26A, PROCA1, CD38, HMGB1, CD5L, FN1, LRRC34, EPHB1, PLAAT5, SLC10A4, CA5A, PLA2G4F, MTMR7, DISP2, MYH11, ANKRD44, WNT3, CH25H, CACNA1H, JAKMIP3, SULT1C4, TNFAIP6, SLC22A10, SLC29A4, BCKDK, SIRPD, RALGAPB, PRSS27, NOTUM, NINJ2, TP73, ZFPM2, MT1G, IQSEC3, IGFBP3, HPCAL4, SCARA5, KCNQ5, C11orf21, TIAM2, PNMA8B, BPIFB4, PLSCR2, TNFRSF1B, CPA5, MRGPRF, RTN4RL1, BCL6B, DOC2A, GIMAP2, PALM3, PRDM16, ELFN2, BLK, GIPC2, ZNF790, C1QL1, ATP6V0A4, WSCD2, CCN4, CDC42EP3, RASSF1, KCTD12, DDC, HS3ST3B1, GORASP2, COL11A2, BFSP2, EVC2, PDZK1, GPR150, CACNA1I, SLC30A2, KCNQ2, PDE6B, ZNF518A, FAM20B, C16orf86, ZBTB22, KLF15, CBFA2T3, PYY, SGIP1, CA14, CRISPLD2, RADIL, NR2E1, TNFRSF10C, SP9, SLC16A7, GP5, RASL10B, CD96, AHNAK, PYCR2, GAS7, GPR84, CRYM, KCND3, VWA3A, CMTM7, ADGRA2, KCNQ1, ALKAL2, SLCO4A1, NANOS3, SH3RF3, PPP1R14A, ESPNL, CFAP100, OLAH, DCHS1, LBH, STAT5A, PRR18, RBM38, JPH3, TLCD3B, ZNF76, HEYL, SMAD3, SLC45A1, PLCB2, ZKSCAN7, UBE3A, TRIM31, GREB1L, BCR, ELN, TUBB6, FZD5, BOLA3, TBR1, CCDC154, LTV1, CYTL1, GAL3ST2, FGF21, ZNF763, BTG3, INHBB, DMRT2, ESYT3, PAX9, CUBN, SHISA3, HCRTR2, ASIC2, TNFRSF13B, SYNPO2L, NIT2, SLC25A42, GLRX, C1QC, TBXAS1, SLAMF8, PTPRC, RASIP1, TNK2, SCUBE1, NFKBIL1, COL20A1, TIE1, TRIM10, GNG4, CPAMD8, SIGIRR, SLFN12L, DDO, PLEC, TLX1, TAL1, RIOX1, GNA11, BDH2, GLP1R, FXYD2, KCNH3, CPED1, STAT5B, ACACB, OSR1, KLRG1, STK32C, PPP1R17, DDN, NRROS, PTPRU, CACNG1, CNN1, CPQ, PRR14, IDO2, CPXM2, DNAJB13, MPG, CPNE5, HAAO, DMRTB1, BICD1, LASP1, KALRN, SCOC, HOXA11, SLC17A7, BCL2L14, DLX2, TMEM225, C12orf56, CCL2, ASPRV1, GPRC5B, TMEM175, SIDT1, PAG1, B3GAT2, TFAP2A, CLDN9, CACNA2D4, ADAMTSL1, LY75, TRIM67, PODN, CAPSL, GRAP2, LY9, ZIC4, ZBTB39, BCAS4, CCDC74B, AHRR, RPLP1, EPOP, VWCE, RFLNA, HTR3A, KRT72, ODAD3, TMED8, ADSS1, CDKN1C, CDH4, PACS2, TOX2, NOTO, GCK

Column: 41467_2017_1877_MOESM16_ESM.xlsx-Peri_et_al_Suppl_Data_14-Unnamed_17
Caption: of some miRNAs8, including enriched expression of miR-200a/b, which is involved in epithelial–mesenchymal transition (EMT)**14**  Supplementary Data 14
Genes (23): LRATD1, CTSL, XPNPEP1, GDF10, LARP6, EGLN3, RPS6KA2, RHOF, CDKN1C, PPARG, SPOCK1, SPATA20, MN1, ENOSF1, SNX9, CHST15, GRB10, STC2, TCEA3, IGFBP3, NPR1, CHST1, CDH2

Column: 41467_2017_1877_MOESM15_ESM.xlsx-Peri_et_al_Suppl_Data_13-Supplementary_Data_13_List_of_differentially_expressed_genes_between_larynx_L1_and_L2_clusters_calculated_using_DeSeq2_algorithm
Caption: L2 (differing by 775 genes with DESeq2 Wald test17: p < 0.001; Supplementary Data **13**)  Supplementary Data 13
Genes (708): TNIK, AKR1C8, PLXNA2, DUOXA2, LRATD1, RNF148, LUZP2, IFNK, MSX2, FAM184B, CFHR4, PLBD1, SYNE4, TMEM35A, VSIG2, CPS1, COL21A1, ORM1, SYNGR3, RSPO4, FAM181A, LRRN1, FOXH1, KPNA7, WFIKKN2, TUBA3E, ZNF469, CAPNS2, RTL5, PTCHD1, LRRC56, CELSR3, ANO4, PLIN1, SBK2, COL11A1, FBXL13, MYO3B, FAM133A, LMO1, CCDC73, MUC17, SLC49A3, GLYATL3, HS3ST2, IGFBPL1, PDIA2, CHP2, SPDYC, MAP1B, PTPRR, SLC7A11, EPO, CRACR2B, DDX53, FRRS1L, EML6, TREX2, TEX55, CNKSR2, GSTM3, PTPRH, SMCP, PIWIL2, PKIB, PF4V1, TDRD1, CAPS, ALDH1A2, WNT4, OSR1, TMEM139, LHX9, VWA5B2, ISLR2, IFIT1, HSPB2, MARCO, SULF2, PIWIL1, MAGEF1, SUCNR1, DEFB109B, DNAJB13, PHYHIP, BACH2, HSD17B14, SLC13A4, SFTA2, BTG4, SULF1, WDR49, UPK3B, TRPC5, PLIN4, SYNDIG1, RGS8, ZPLD1, ZNF541, NRXN2, CPLX3, OSGIN1, ST6GAL2, DNALI1, NPB, CPSF4L, STXBP5L, LMAN1L, PSCA, F2, STPG3, KCNE3, CLXN, NTSR1, SIGLEC16, SMOC2, MYOM3, CPED1, SEMA3B, LIPH, PAH, CYP39A1, NKX2-1, KIAA1549, CALCB, FAM171B, PCDHA11, ZSCAN4, SNCG, ATG9B, SPP1, RIMS3, KBTBD11, AMZ1, PCDHA5, UROC1, KLK14, DUSP15, FAM25G, PCDHA6, IGSF21, LELP1, PLSCR2, VWC2, PGPEP1L, PGLYRP2, NEFM, KRT23, JAKMIP3, TXLNB, GFRA3, SMIM24, NPR1, MIA, GSTM5, DYNAP, C1QTNF12, OVCH2, FOXJ1, HKDC1, MIOX, RPH3AL, TSKS, GCKR, HMX1, AWAT1, TRAPPC3L, SLC38A4, NUTM1, AQP7, LRFN2, TXNRD1, PCSK4, DHDH, SLC34A3, TMEM92, CCN6, HGFAC, OR13A1, CPNE6, SCNN1D, FBN2, MYO18B, FBP2, C10orf71, DCSTAMP, EFCAB10, ASPRV1, IFIT3, ECM1, TMEM278, DMRTC1B, CCDC185, DIRAS2, SCIN, CADM4, SLC23A1, RPS6KA2, A4GNT, GRM1, CTRB1, C1QTNF6, MAGEA1, GOLGA6L6, CASQ1, GLB1L2, C2CD4D, LHX3, SUGCT, DACH1, CMTM5, SYT12, CABP7, CLDN19, MMP11, PCDHAC1, KRT77, BEND4, FABP7, POTEA, KRT10, FAM149A, SYT13, TP53I3, HAL, GUCY2D, CACNA2D2, OLFM1, SYT14, HNF4A, TRIM72, GNG4, SCN3B, RRAD, ADRA2C, AHRR, ABCG5, CECR2, SLIT1, PDZK1, PLPPR5, ACTC1, POU2AF2, SSTR5, RHBDL1, RNF183, SLC38A5, TTLL7, BCAS1, C15orf62, TLE6, ZNF630, NEU4, FOXF2, TAS1R1, MYCN, LCN2, GIPC2, APC2, TMEM108, TMEM82, ENTPD3, RELN, C10orf105, ATP8A2, CLCNKA, MUC2, SMC1B, LRRC7, INSYN1, NEXMIF, NLRP10, FBXL22, CCNP, RGS6, OLFM4, JHY, C2orf72, SOWAHA, TREML4, KCNF1, SYT9, BCO2, FZD10, NCAM2, NHLRC4, PPP1R14D, HS6ST3, CLEC18A, WT1, SLC67A1, FNDC5, DIPK1B, CCL13, GDF10, TUB, CEBPE, CPA1, TMEM163, LYPD2, CHRNE, RANBP3L, ASCL2, FGF19, MACC1, S1PR4, CYP2W1, LYPD1, ALK, PCOLCE2, PCDHA10, C8orf74, MINAR1, TMEM200A, KCP, UCP1, NOBOX, ANXA9, HBE1, KCNN4, DEPTOR, GULP1, PCDHA2, GDF6, TEX29, KRT1, GPM6A, DRC10, FGF21, PHGDH, PRR18, NR5A1, ZAN, TEX15, CTXN3, ZNF229, EPHB3, HSD17B2, SP8, DIO1, CYP4F3, HSPB6, KY, TBX10, BCO1, SSX4, TECTA, FOXA2, ORM2, DACT1, GAGE12D, FGF3, CLSTN2, FUT6, LMO3, SSC4D, ENPP7, ADGRD2, DPP4, LRRN2, CLGN, PCBP3, DMRT3, SLC16A5, USP51, KLHDC7B, ANO2, ESPNL, C3orf70, GPR173, ELFN2, PTPRO, AQP10, RNF182, SRMS, PLP1, KIF1A, NWD2, PDE9A, AMHR2, KCNH3, FTCD, WNK3, JAKMIP2, LCN12, DNAH10, ALPK3, KEL, GOLGA6L1, HHEX, A2ML1, NPC1L1, ME1, EML1, COL10A1, KCNS1, CALHM1, COL2A1, PCDHA1, PRPH2, CDKL2, KHDC1L, KRT9, LRAT, GPR143, COL26A1, TAS1R3, LRRC73, MEIOB, HBG2, RAC2, MFSD6L, PNMA5, TMEM200C, CCIN, MGAT5B, ENPP1, DLGAP1, SLC47A1, SCN2A, NLRP7, SLC5A11, STC2, CHRNB2, RASL11A, HNF1A, KCNG1, RALGPS2, LRRN4, C11orf86, IRAK2, MSGN1, USP17L2, SLC6A15, DMRTC1, CLDN6, MUCL3, SLCO4C1, LMX1A, GPR156, RUNDC3A, CCDC38, TMEM270, KIRREL2, TTC9, FAM181B, KLF14, GJB6, KCNH4, MOBP, PTGER1, HSPA6, ICAM4, KHDC3L, NKX2-4, ATP13A5, CTRB2, SEMA6D, LCT, FRMPD4, GPR62, CAVIN2, PCSK1N, ZIC3, PRKD1, PRRG3, FIBCD1, SLC26A9, COCH, TCP11, PHYHD1, ADD2, KRT7, ONECUT1, GUCA2B, SYNGR4, BEX2, PPM1L, RAB6B, USP26, ADAMTS17, MMP20, RXRG, P2RX3, CTF1, PCSK9, IBSP, ABCG8, FAM25A, HPCAL4, KCNJ15, HOXC13, MORN3, ADAM12, CBY2, SERPINI1, RIMKLA, GALNTL6, PDX1, GABRA5, MAOB, GALNT5, HRK, CNBD2, GPR142, SYN2, KCNE1, TSGA10IP, TSPEAR, SLC27A2, HRG, HS3ST6, DACT2, GLB1L, CCN5, SYCP1, ANKK1, PRH2, ZSCAN5B, CCR10, SERPINE2, BAMBI, METTL24, TMEM151B, MSLN, CD164L2, PNMA6A, MED12L, DRD4, CACNA1I, CLEC18C, CEACAM16, KCNK13, SV2B, ANTXR2, CHST1, HES5, PLAC1, BEX1, GRK7, ARHGEF33, ZNF80, COL5A1, SIGLEC11, BTNL9, GSTM4, PRSS22, C2orf81, WNT16, ITIH5, TULP2, RBP2, MAB21L2, GPT, BEX4, SHISA2, PCDHA13, HK3, PCDHA3, EMX2, ADARB2, FSTL5, TUBAL3, TMPRSS6, ST6GALNAC1, NLGN3, KHDC1, HBQ1, SLITRK4, CHRM5, LIN7A, TEKT2, GAP43, MKX, BEST4, SPOCK3, TRIM67, AGMAT, CCDC177, SSTR1, PITPNM2, ADHFE1, MOXD1, RTN1, SOST, TMEM37, CRLF1, MN1, H1-7, PRSS23, VPREB3, RAB3IL1, GLTP, ZNF883, PNLDC1, C1orf74, SRXN1, PNMA3, HSD3B1, ZNF705D, GGT6, AKR1C3, DCC, WFDC12, CCDC88B, ADAMTSL4, PTGR1, TNFSF11, CALML5, RHOF, CALHM3, PCDHA7, EID3, SERPINI2, PLB1, SYNPO2L, SFRP2, PPARG, PRAC2, UNC5A, SYT8, STAR, C11orf16, USP44, TRIM54, SPOCK1, BAALC, CLDN20, KCNK15, MCHR1, SYT7, PCDHA8, SGK2, AHSG, FXYD1, EGR4, BTBD16, HPN, SLC29A4, CES3, PANX2, SNCB, PIWIL4, MPP1, IL17B, KANK4, DKK4, POMC, TSPAN1, PSORS1C1, RASIP1, MUC6, PRSS35, TBX6, SRARP, BRSK2, RLN2, COL22A1, PTX4, CLTRN, PCDHA4, EN1, ACSL6, KLHL4, LOXL4, PMEL, MCOLN3, STRA8, PPEF1, SRL, SLC35G1, SYT10, CHIT1, CDH12, RNF112, CCDC85A, ABAT, HCAR1, G6PD, DRC9, PDCD1LG2, MIA2, FAM151A, KRT84, SLC24A2, RFPL3, HAND2, IL17C, AKR7A3, HEY1, CCL21, ANO3, M1AP, RAC3, HHIP, FOXL2NB, DUOX2, PTPN7, NOXO1, RSPH6A, SLC7A10, CHRNB4, PPP1R1C, LGI4, MYH11, HAMP, CCDC154, ADAM21

Column: 41467_2017_1877_MOESM3_ESM.xlsx-Peri_et_al_-_Suppl_Data_-_1-Unnamed_1
Caption: Using the methods recently described by Mo et al.**1**  Supplementary Data 1
Genes (463): MACROD1, FAM107B, ODAD3, C1QL1, APOD, ANKRD11, LYNX1, CHRNA4, SMPD3, HS3ST6, RSPH9, CPA5, ATP13A5, GYPC, TLCD3B, GLRX, RSPO2, HTR3A, MCF2L, VENTX, OTX2, ROBO3, MOCS1, ST6GAL2, ITGA5, NRG2, GP5, ALDOA, CD247, H1-0, SLC17A9, KATNAL2, SLC24A4, MFSD2B, BTBD7, UTF1, GAMT, EBF1, USP47, CLP1, OPCML, FLNC, ATP2C2, ELN, ZNF469, IRAG1, TMEM175, SRRM3, AGAP1, GSX1, IQSEC3, TSPYL4, MARCHF10, SLCO4C1, EXT1, ZMYND15, TNFAIP6, PLSCR2, ANKRD30B, RORA, GFAP, PAX6, PROM1, PODN, PTPRT, OPRK1, ADCY9, CHD5, CPED1, CCN1, LMO2, CAMTA2, HMGCLL1, NEUROG3, TAMALIN, KLHDC2, HJV, BICD1, PROX2, VPS28, CHRM4, PRR35, MME, AEBP1, ZKSCAN7, PITX2, MSRA, RYR1, DHRS7C, NHSL1, ANKUB1, C11orf21, CCDC13, XKR6, TUBB6, KSR2, ZFR2, FAM171B, CATSPER1, CD96, SLC45A1, TLL2, HS3ST3B1, MLLT11, ASPRV1, GALNT9, CNGB1, ANKRD52, PACS1, TNFRSF1B, THUMPD2, HIPK2, CDKN1B, RSPO4, ADSS1, LNX1, RASSF1, NES, PSTPIP2, ROPN1L, TFAP2A, CHST6, MEGF10, NOTUM, CRYAB, KCNQ1, NUP210, ZNF549, FEZ2, ELFN2, EVX1, NTSR1, SPATA32, THBS2, GMDS, DHRS3, MGP, COL22A1, ABCC8, PELI2, KHDC1, KIF26B, CLDN10, SOAT2, ADGRL1, PIK3CD, FSD1, CALCB, KCNN1, POLD2, ATP8B4, GPRC5A, PTPRF, TAP1, RRAGD, TACC1, CRYM, CCDC8, FKBP4, DLX2, CA7, ILDR2, PTPRE, PGM3, GAD2, TLR1, CACNB4, LIN7A, PPP1R14A, TRAPPC9, CECR2, LONRF1, MAST1, PDE6C, ADGRA1, ACSS3, RAI14, JPH3, KRT19, KCNIP2, ADGRB1, EVC2, ANK3, DKK3, SFSWAP, ICAM4, TCAF1, NKX6-2, CAMK2A, MED12L, GPR84, CFAP74, BCAS4, UCHL1, DPY19L2, C16orf86, CDK18, CLDN6, ZNF132, SYTL3, ZBTB22, ZNF214, ERI3, TMEM244, CFAP221, NUB1, RFX4, DPYSL4, FZD5, ZFYVE28, MT3, CCDC74B, COL23A1, AGO2, ANKRD44, ZNF334, TMEFF2, MAPK8IP3, AHNAK, TNFSF10, ENTREP2, KLF11, KCTD21, ZHX2, TFAP2B, TNFRSF11B, PFN2, SHISA4, F2RL3, HOXC13, PLA2G4F, LRRC55, P2RX1, MCC, ALPL, SLC4A10, PHF21B, MAP9, PREX2, CRISPLD2, NTRK3, MAML3, DPPA2, ZNF583, TTI2, CUL1, TMEM229A, LRRC17, SPHK2, EIF4E3, KIDINS220, TBX2, BMP4, AGBL4, PROCA1, EGFLAM, CIBAR2, CUX1, ANO1, PIK3AP1, AXIN2, ABT1, ZYG11A, SLC5A7, ANGPT1, ITPK1, TRIM2, SV2C, HMOX2, UCP1, AHRR, NAALAD2, CHRNE, PLLP, AMER2, NPAS3, TET1, TDRP, DCTPP1, FGF5, CYTL1, ECE2, NID1, GIMAP8, ADGRA2, SRRM4, ASAP2, EPHA4, SOSTDC1, FLT3, CELF4, TMEM71, ADAMTSL1, P2RX2, OTOP1, MYH14, LRRC20, CHAD, SEMA5A, ZNF737, B4GALT6, GSG1L, COQ8A, CHST11, NKAIN3, SLC44A4, RASA3, MEIOB, ZNF763, NECAB2, FNDC1, PLEC, VIPR2, PLPPR4, ZFPM1, PTPRU, FERMT2, EPHA7, TRIM72, EMP3, SYT1, SYNGR3, NR2F2, GDF6, TMEM108, VWF, PRSS27, EOMES, ZNF660, GPRC5B, PPT2, MORN1, SH3PXD2A, MPV17L, SACS, KNDC1, SOX9, DEUP1, TBR1, WNT16, JAKMIP1, RTN4RL1, SLC51A, KCNH2, TLL1, CLSTN2, SLC60A1, CAPSL, SLC7A5, ZNF518A, NME9, HOXA11, ADGRD1, VWCE, CEP70, NFKBIL1, CSRNP1, FN1, TRIM67, BMP3, EPOP, KIAA0513, IRX6, STK33, ZC3HC1, SOX5, MAP3K13, RFX8, DOT1L, GSTM1, LIPC, PAK6, NXPH4, NFATC2, CDKN1C, ESYT3, CDK14, RASGRF1, KCNMB2, ST3GAL1, CACNA1C, CLDN9, GABRD, ZNF790, GPR150, SCUBE3, PTH2R, ABCB5, CACNG6, GALR1, RECQL5, CLIC5, CRMP1, CYRIA, CFTR, STAU2, CALB2, SLA2, BTG2, LIX1L, FAM171A1, PTPRC, JAK3, TRABD, TIPE3, PSKH2, SMCO4, TOX2, TDRD10, GSTM2, SYT7, LRAT, GABRA2, COMMD2, IFITM5, ZNF470, CACNG1, GNG4, SDCCAG8, GALM, CRB1, VWA3B, SLIT2, TRIO, OSTN, ABLIM1, ASPNAT, IFIT1, MROH6, PLXNC1, SIX6, CLDN8, WFDC1, MT1M, LASP1, ATP11A, PCSK2, WNT3, CHRNB1, LIME1, ELAVL3, PTGIS, COL20A1, ZBED3, IL17RE, MYLK4, OSBPL5, CNIH3, PSMB9, SMAD3, KIF19, GPT2, TEX29, ALLC, PRAC2, ATP10A, B3GALT4, FXYD2, MYO15B, KCNQ5, DLGAP2, SUSD4, KCND3
